Paper: PMC3652543
Source: Rummagene, which extracts columns of genes from supplementary tables. Genes are given as human symbols even where the study used another organism, and not in the table's order.

Column: v1.xml-TABLE_1-Gene
Genes (35): ACVRL1, ADD1, AHRR, AKAP4, AR, ARNT, ATP8A1, CFTR, CLU, COBL, CRACR2A, CREM, EPSTI1, GAPDHS, H2BC1, HLA-E, LRRC32, MASP1, MTHFR, PDE3A, PGK2, PLCD1, PRM2, PROK2, PSG1, SHOX, SLC2A14, SPACA3, SPAG11B, SPIN1, TEX101, TSPY1, UBD, UBE2B, USP8
